Paper: PMC5532491
Gene lists read by software from the paper's tables and supplementary files (Rummagene). Names were converted to human gene symbols, whatever the organism studied; row order is not kept.

Column: PHY2-5-e13362.nxml--Antigen
Caption: with fluorochrome‐conjugated antibodies and analyzed by flow cytometry as previously described (Hurtgen et al. 20**1**)  Flow cyotometry antibodiesCD3CD4CD8aCD11bCD45CD68CD86CD163CD32
Genes (5): CD163, CD4, CD68, CD86, PTPRC
